Source: Rummagene, which extracts columns of genes from supplementary tables. Genes are given as human symbols even where the study used another organism, and not in the table's order.

Genes (41): YWHAB, ACADVL, FH, DLD, GLUD1, PSMD12, CS, ENO1, KRT7, HNRNPA2B1, GDI2, KRT2, DLST, HSPA8, KRT6A, TCP1, CAP1, CALR, KRT19, YARS1, ETV5, PKM, HSP90AA1, TKT, RPLP0, PRKCSH, P4HB, STIP1, ACTN4, YWHAE, HSP90AB1, FSCN1, KRT17, HSPA1L, ACTR3, PRMT5, HSPA9, CFL1, ANXA2, TUFM, FUBP1
Column: ol-08-03-0993.nxml--Gene_ID
Caption: proteins were in the expected ranges of their theoretical molecular masses and pI values (**Table I**)  A summary of upregulated proteins expressed in cholangiocarcinoma cells cultured in matrix gel, as identified by Q-TOF MS and MS/MS analysesLCP1, PLS2VIL2, EZRACTR3ACTN4CAP1FSCN1CFL1PKM2PGK1, PGKAALDOA, ALDAENO1LDHA, PIG19ATP5A1, ATP5F1DLSTCSFHGLUD1DLDACADVLTKTGRP94, TRA1, HSP90B1CCT3, CCTGHSP90AA1HSP90AB1STIP1HSPD1, HSP60HSPA1LHSPA8HSPA9GRP78, HSPA5TCP1NPM1, NPMCALRTUBB2C, TUBB4BTUBA4A, TUBA1KRT17KRT18, PIG46 CYK18KRT19KRT6AKRT2KRT8, CYK8KRT7FUBP1ERMRPLP0YARSHNRNPL, HNRPL, P/OKcl.14HNRNPA2B1HNRNPK, HNRPKANXA1, ANX1, LPC1ANXA2YWHAEYWHABTUFMPSMD12RABGDIBPRMT5PRKCSHP4HBSERPIN

Paper: PMC4114651
